Paper: PMC10291125
Source: Rummagene, which extracts columns of genes from supplementary tables. Genes are given as human symbols even where the study used another organism, and not in the table's order.

Column: DataSheet_2.xlsx-S4-Table_S4_Summary_of_angiogenesis-related_genes
Caption: Omnibus (GEO, https://www.ncbi.nlm.nih.gov/geo/) database. The clinical information of the above patients is shown in **Tables S1-S3**  Click here for additional data file
Genes (1604): RAP2B, FBXW7, PRELP, RARRES1, EPHA2, PCDH8, EGLN1, HAND1, FGF8, GCG, RASAL2, PCNA, ADAMTS1, NT5E, CXCL16, VKORC1, SP100, MSR1, WWTR1, FZD5, IL6R, PIK3C2A, NRG2, CARD10, PGR, PPIB, GNA13, CTSD, FGFR1, NOS2, FOXF1, ROBO1, FGD5, RASA1, RAMP2, GADD45A, SASH1, LRP1, MAP3K3, ANGPTL3, VCAM1, LGALS8, CYP4Z1, RNH1, DEK, NFATC2, SEMA4A, C3, ROBO4, PLK2, NTRK2, CALCA, WT1, APOA1, TLR2, GOLPH3, KLF8, ANG, OS9, TRHDE, MPDZ, LEP, PAX2, LIMK1, PROKR1, SFRP4, ANXA2, TWIST1, TTR, IL25, SETD2, ADAMTS7, NME1, ADTRP, ECSCR, CX3CR1, EHD1, ENPP2, LAMC1, LTO1, SEMA3A, PIK3CA, ADM2, GATA2, FOXO1, SLC39A12, TPCN2, SUFU, NR3C1, KLK3, SOX6, SLC39A4, GAL, PLXND1, EPHB4, TBX21, JUNB, BCAS3, ITGAX, HIF1A, COL5A1, WNK1, RSPO3, RAB7A, IL22, MMP7, TM4SF5, CHRNA1, HDAC3, HGF, KLK4, ATG7, BDNF, FGF2, MAPK7, TNFSF15, CCL7, CCN1, HIVEP3, ADAM28, MXRA8, GPI, CDH2, CCL28, NRP2, HSP90AB1, ITGB5, DOT1L, CXCL1, FAS, NECTIN4, FBXO22, SND1, PXDN, CTSH, IFI27, EYA1, MYC, CMA1, S100A16, TREX1, TGS1, KNG1, SKI, SERPIND1, BAD, ARHGAP24, KL, IRX3, AGGF1, JMJD6, GPR4, KDM3B, BMP2, ANKZF1, CD40, SDC1, PI4K2A, PBX3, FILIP1L, HMOX1, S100A1, FOXO4, MGAT5, HABP2, MED1, GRK4, CREBBP, JUN, CCL5, RBMS3, SEPTIN7, SOX17, ADGRE5, POSTN, ADGRL4, NOX1, MKI67, NUDCD1, CDK1, ARTN, HPSE, RAMP1, NCBP2AS2, CD276, HEY1, SH2D2A, THSD7A, HTR4, COL4A1, PTGER3, TSLP, PROX1, TNFRSF1B, TP73, WNT5A, CYP1B1, LOX, TFAM, BMP10, COL15A1, VAV3, SEMA4D, CCND3, CXCL5, NOTCH4, SFRP2, NES, GDF15, ADGRB2, FOXD3, DLL4, CBX4, PDK1, SPRY2, ANGPTL1, PLD2, F3, STAB2, NCK1, COX4I2, SRPK2, TXNIP, NFKB1, MME, ETS2, CEACAM6, ANXA3, WWOX, DPP4, AIF1, ACKR1, PDGFRB, KDM2A, XRCC1, CDC42, ABCG1, CCL17, ACHE, ADA2, ZNF304, SERPINE1, TIMP2, GRK2, RUNX3, WNT1, GPER1, LIMK2, GHSR, XIAP, IGFBP6, SLC9A1, IL18, EPHA3, SARAF, ADAMTS8, H2AX, POFUT1, DKK2, IL12B, ENAH, CCR10, TNFRSF12A, VASN, CAPN2, PRKAA2, WASF2, CLDN1, IGF1R, HDAC9, FPR1, UHRF1, LRRC4, WNT7B, ALOX15, BACH1, EMP2, HSPB6, IGF2BP3, NKX2-8, DKC1, NAA15, NUDT16, SKP2, ISL1, STUB1, NRG1, ERG, S100A7, LPIN1, NR5A1, GRPR, PIK3R2, TXNRD1, CTSS, CYP2J2, ADORA2B, AIRE, FURIN, JUP, IGFBP3, NRG4, ROCK2, AKT2, IRX1, P2RY1, CHI3L1, CDCA5, PRKD1, FKBPL, RB1, EPHB2, ABCA1, PAPPA2, AGRN, ITGB8, PTPN3, REM2, CDH5, LAMTOR5, EPGN, FASN, ANXA1, ING4, USP22, EREG, ACKR3, NR2E1, PTEN, RET, PRCP, COL7A1, ADAM15, ATP7A, CCK, IGFBP4, ID4, ACTG1, VWF, CLIC1, FBLN5, SAA1, ITGB2, BMX, TAC4, CDK8, CCN3, CD36, FLG, ADAMTS10, ANGPTL4, HIPK2, PPARA, RHOJ, MERTK, PLAU, FZD4, TNNI2, C5, INSR, TGFB1, ADGRG1, COL4A2, PIM3, RCBTB1, PLCE1, GAB1, GATA6, STAT1, MAP3K6, IFNG, RECK, SERPINA12, NPR1, CTH, ADAM9, NGF, KIT, CXCL11, IBSP, SLIT2, IGF1, MDM2, ITGA4, CXCR4, IL3, CCL20, HYAL1, UQCRB, SRCIN1, DLC1, PRKCA, FKBP5, CKS1B, NTS, AGK, FOXO3, TP53BP1, SDC4, NGFR, MYH9, ID2, SOX18, NR4A1, FSHR, ATP5IF1, HBEGF, DHX9, NF1, RRM2, RACK1, NDRG4, HSPA9, CREB3L1, PCOLCE, VEGFB, JAK1, VIM, PPP3CA, ETV1, ADAM10, F11R, TBK1, BRMS1, IRS1, CDKN1A, HNRNPK, ATF2, NTRK1, DHX32, TP53, CTBP1, PIK3R6, RBPJ, PLAUR, BRCC3, NAA10, MYDGF, HTATIP2, FUT2, CEMIP2, PLXDC2, ALKBH3, CD34, SIRT1, UBE2O, CCN4, NTN4, RASIP1, MMP14, TBXA2R, CALCRL, BDKRB2, MEST, PIK3CG, RAF1, FSTL3, EIF3E, APOD, HRH1, MAPT, FERMT3, SPRED1, ISG20, LGALS1, HIF3A, ATP5F1B, GSTM1, CENPU, EFNA4, HSPA5, ABCC4, HOXB7, AGTR1, TGFA, APELA, HDAC4, ZG16B, PTPRK, BRD7, TNC, PLA2G6, DDR1, GPNMB, CXCL17, CD63, PAK1, PLXNB1, PTHLH, ANTXR2, SYK, E2F1, AXL, DMBT1, SEMA4C, F2R, HECW2, ID1, VASH2, XAGE1A, CCL18, SOCS1, SQSTM1, CNOT2, HRNR, OLR1, EGFL7, BAIAP3, MEF2D, RPTOR, SMOC2, SPAG9, LGR5, MMP2, PRKD2, PTGS1, SULF1, JAM3, KLF6, ARC, PIK3CD, TRPC3, PSME3, CREB1, NRP1, SNAI2, LYVE1, HMGA1, PKN3, MDK, NODAL, ROBO3, ABCG2, PIN1, NOTCH1, WIF1, IGFBP1, CDK5, KLF4, TGFBI, ENG, ERBB2, MAP3K7, EMC10, PTGS2, APOH, FGF18, AGO2, THBS4, GHR, MAP2K3, ITGA9, TNFRSF11B, SARS1, SERPINF1, ITGB1BP1, ADAMTS9, IL17RD, SHROOM2, TMSB4X, PCGF2, GDNF, IQGAP1, SVBP, SHB, CLIC4, S1PR1, CDH17, CLTC, CXCL2, DCN, FN1, SERPINB5, PCDH10, DDR2, LEF1, CLOCK, CTSB, TPPP, NOX5, PDPK1, FOXP3, FOXC2, CUL3, ANGPTL2, CNPY2, THBS2, TNFAIP6, FABP4, IL34, CDH11, DAND5, TRAF6, MUC4, EFNA3, MAGEC2, GRHL3, FGL2, ONECUT2, GLI1, BCAR1, TIMP1, NCF4, SALL1, GJB1, SP1, PROKR2, NR1H3, MUC1, TRPV1, SLC7A11, NOL7, NLRX1, CEBPB, GABARAPL1, PEBP1, B4GALNT1, MPO, LCN2, PLG, AQP5, FZD10, SLC8A1, EPN1, FLI1, IL11, EZH2, TBXAS1, CXCL14, MMP15, EPOR, KRIT1, KRT1, RPSA, ECM1, INSL3, ARFGEF2, EBI3, IDH1, PTAFR, MATN3, CPEB4, GAS6, LIMA1, RETN, IL6, PDCL3, RIGI, HDGF, C5AR1, CANX, SCUBE1, E2F2, SLC2A3, OTULIN, BRF1, INHBA, BCL9, COL4A6, STIP1, KRT19, CBL, PLA2G2A, IL4, S100A10, SEMA3E, PTPRJ, MEOX2, AGO1, SRC, DDAH1, CPEB1, IL1B, TNFRSF25, CD151, PCNT, BAIAP2L2, COL4A5, HMGA2, COXFA4L2, HOXB3, CSF2, ITGB4, SMARCA4, PROK2, GDF2, FGF16, CDH13, CAPN6, PRKACA, COL1A1, GRN, SMAD3, ST3GAL5, SPON2, TLR5, YAP1, FSTL1, AMOT, MAPK14, FBLN1, HRG, SLC12A6, E2F7, CCDC88A, TJP1, PLCG1, ICAM1, ING1, CASP3, EFEMP1, CMKLR1, TLR9, S1PR3, CASP8, SEMA3D, GSK3B, CCL22, EIF5A2, NPPB, COL8A2, ANGPTL7, TRPC5, SLC4A4, SREBF1, ANGPT4, NUCLEOLIN, TNFSF11, NEK2, ART1, MINAR1, PPIAL4E, GIPC1, CLDN5, TIE1, EBAG9, S100A4, GLI3, CRIPTO, PDE3B, ARFGEF1, ADGRE2, PLD1, F12, ST8SIA1, MOV10, VEGFC, YBX1, TNMD, LATS1, VEZF1, TFPI2, TPX2, DAB2IP, TSPAN12, SENP1, WARS1, BIRC5, MAS1, NUS1, POU5F1, CRYAB, PDE4A, PFKFB3, GC, AGT, FGF6, LGALS3, JAG1, VEGFA, ESR2, FOXJ2, CD55, EZR, MIA3, ISM1, LAPTM4B, MAP3K2, CXCL12, CD3G, PROK1, LRP5, ITGB3, TRPM2, NAXE, ZC3H12A, HLA-G, EIF4E, FOLH1, IL27, MAP3K14, PIK3CB, LAMB1, IL1A, CDH1, EFNB2, LPA, INS, HOXA7, PLA2G10, UBA3, PECAM1, KLF2, PLAT, RLN2, ILF3, CCND1, NR1H2, NFKB2, TAL1, EPHB1, CCM2, AREG, NBR1, ITGA1, PARK7, FRG1, PTGIR, PAPSS1, ADAM12, DDAH2, VEGFD, FMNL3, NFATC1, CALR, LPAR1, CYBA, CDC42EP2, HSPB1, PLA2G4A, CLDN10, OTX1, TACR1, TGFBR3, GP1BA, IL9, SSTR2, BCL2L1, LRP6, GPSM2, B4GALT1, MED28, NR2F2, CEACAM1, PTCH1, ADGRG6, DUSP2, PRC1, CRH, THBD, FOXR2, LTA, PDLIM7, CRP, VTN, TGFBR2, TSPAN8, AHR, TACSTD2, REC8, BAIAP2L1, TGFBR3L, GALR2, IL33, LOXL2, CELA1, ADORA3, MMP10, CADM2, AKAP12, HPSE2, TUSC2, MMP8, LACTB, TNF, EDN1, ETV4, CX3CL1, TMEM204, PDGFA, PRKX, CCBE1, ADAMTS13, FEZF2, HHEX, POLR1H, BSG, ATP2B4, LAMB2, CCR3, HMGB1, WNT7A, RCAN1, MORC2, EFNA1, HAND2, DCP2, CD40LG, PHB1, ITGA5, HTR1B, EGF, AGR2, KRAS, CCL24, DLL1, EWSR1, IL20, SOCS5, ETV5, TFF1, PTK2B, RAMP3, NTN1, LAT, RRAS, PRKCD, SLC8A2, AEBP1, HOXB13, TNFSF12, TIPE2, S100A6, CD44, MYOF, CXCR2, SDCBP, RHOC, PDZK1, STAB1, NANOG, SST, GJB2, EGFL6, AIMP1, F2RL1, PDPN, FST, SCG2, NRAS, HIPK3, HIPK1, PTPN14, APOLD1, APP, RHOB, APEX1, LIFR, LAT2, NOX4, TAC1, AAMP, TNFAIP2, AFP, F2, PRL, CD163, SMN1, FGF7, PLA2G3, EGLN3, CXCL8, PAIP2, MTOR, GDF6, AKIP1, CRIP2, PLXDC1, AFDN, FMOD, CCL21, FSCN1, HOXA5, MMP9, VHL, GRM8, SRF, PTPRM, PTN, P2RX7, P4HA2, RASGRP1, PIWIL1, UTP14A, ROCK1, ELAVL1, RPS15A, RARRES2, NFE2L3, PKNOX1, CHGA, NME2, KDM4D, ZNF580, STC1, KLF5, NRARP, KDR, MTF1, HGS, FERMT2, ITGA2, CCDC134, OGN, IL17F, GDF5, KRT17, FLT1, TYMP, INHA, KDM7A, SRPX2, LAMA5, CFL1, ENPEP, SPARC, ADM, ERN1, GFPT1, CCN6, EIF4EBP1, ALOX5, MFSD2A, ZMYND10, VAV2, ORM1, NDNF, VASH1, ALOX12, SEMA6D, PTGIS, ADGRA3, NCOA3, PPIA, USP28, APOE, BAIAP2, TMEM100, RICTOR, DEPDC1, GNAI3, GRK1, MECP2, CTSL, FOXC1, ADGRB1, EMILIN1, RMDN3, SMPD3, PDGFC, NEU1, ZEB1, CLU, EMCN, AGER, DAG1, HES1, BMP4, CTHRC1, GH1, OVOL2, RLN1, MMP19, FGFR3, L1CAM, RAC1, ZNF24, UCHL1, AQP1, COL8A1, IL33R, RAP1A, CRIM1, TSGA10, FUT3, TBX3, PDGFB, LMO2, LOXL4, NOTCH3, PTGER4, PAEP, C3AR1, PAK4, CGB3, RGMA, CCN2, CD93, NDUFC2, TLR3, MAP2K5, FGF10, BCL2, COL6A3, PTPN23, STAT3, MCU, SFRP1, SEMA3G, ACE2, CNMD, CD274, DEFA3, TRIM56, ADGRA2, ESR1, PPP1R16B, PPARD, TBX1, SHH, NDUFA13, PTX3, S1PR2, EPHA1, SPRY1, SMYD1, SEMA3F, MIF, MAP4K4, HSP90AA1, JMJD8, MMRN2, IFNB1, DKK4, COL18A1, CCL14, EOGT, HTRA1, HRAS, KDM5A, ITGAV, S100A13, MAPK8, BRCA1, TRPC6, SGK3, HSPG2, DESI2, KIF13B, POU1F1, PCK1, CUL1, SIX4, COL22A1, CCR6, SOD1, PRDX1, UNC5B, PPARGC1B, MEF2C, SPINK5, SCUBE3, MANF, ESRRA, TFCP2, STAT5B, RAB5A, THBS1, RHOA, FPR2, CALD1, IQSEC1, REG1A, SOD2, PDGFRA, NDRG1, GLO1, FGF1, CCR2, BMPR2, FMR1, GAB2, PGK1, CAV1, HOXB9, CLEC14A, EPO, IL2, PTPRD, CHUK, HDC, TFF3, IL37, GLUL, CADM1, SHC1, FOXM1, ADAMTSL4, LATS2, ESM1, EDIL3, APLN, SERPINA4, IL10, CYTH2, HNF4A, HOXA3, TERF2, CD82, GATA4, CCL23, EGR1, MMP1, ANGPT2, GIT1, ADGRB3, BGN, UBP1, SLC16A1, GRP, NRCAM, GABPB1, CXCR1, CD248, LAMA3, KLK14, RASGRP3, CA9, OLIG2, SPTBN1, PF4, RNF213, C1GALT1, PDCD4, DEFA1, GPR55, OR10J1, CD24, VCL, VANGL1, APOL3, PRNP, PDCD6, STK11, ARL6IP5, SMAD6, ATOX1, SEPTIN6, GJA5, APOB, KLK1, MRC1, RND3, APLNR, CCL11, YJEFN3, GTF2I, PTPRB, KLK5, FRAT1, MAGED1, EPAS1, FKBP4, HOXD3, CD160, TEAD4, CCL3, MEF2B, MSI1, TMIGD2, MTDH, METAP2, TERT, IDH3A, DKK1, BMP7, MET, TNFSF10, B2M, CHRNA7, FOSL1, PXN, TLN1, EPX, NFYA, CD74, ELMO1, SULF2, TRPC4, SLC2A4, STARD13, NET1, MMP12, BCAR3, ANGPT1, DUSP1, PI16, SEMA5A, CDK6, IGFBP7, ACVR1, AGTR2, PML, ID3, BTG1, RAD50, MMP13, IFNAR1, EPHB3, BMI1, ADAMTS5, TIMP3, CDC50A, FECH, PGF, IGFBP5, IL1R1, ASAP1, FGFBP1, TLR6, LRG1, CXCL10, ADAMTS2, TPSAB1, CITED2, EPCAM, PTK2, ALDH2, FGL1, CUL4B, RTN4, ITGB1, ANXA2R, PRKCG, EIF2AK3, CAST, YARS1, ETV6, AKT3, PIK3R3, LARP6, HDAC1, PINX1, ADRB2, PRND, PDCD6IP, SMAD4, SOCS3, TMEM215, CSF1, STK4, DAPK1, CIB1, DNM2, IL27RA, PRRX1, ADIPOQ, AR, RORA, C1QTNF6, MACC1, MTA1, RUNX1, PPP1R1B, ARHGAP22, ING3, MMP11, KDM1A, HK2, TAF6, ACTA2, USP20, GREM1, DMP1, CTLA4, ARMS2, ABL1, CIP2A, PTGER2, ERAP1, DKK3, BCR, GPX1, AMOTL2, SCEL, PDE2A, ADD3, TIA1, SCAF1, SEPTIN2, TBX4, RGCC, CFH, DLX4, TSC2, IGF2, NAMPT, HHIP, CSF3, MICAL2, SIRT2, GPLD1, EEF2K, TXN, BRF2, IGFBP2, COL4A3, PLVAP, CDKN2A, ILK, ERO1A, JCAD, SLIT3, SIRT6, TNFAIP3, NFE2L2, MYB, RETNLB, SERPINH1, PRKAA1, EDNRA, BDKRB1, SEPTIN9, THY1, CXCL13, NCOA1, CCL19, SAT1, FOXK1, SOX4, EDNRB, DAO, BECN1, PLXNA1, PTK7, EGFR, MFGE8, LEPR, FABP5, RELA, NFKBIB, MGP, KITLG, KRT18, CHRDL1, TRIB3, SEMA6A, EP300, SPARCL1, PDK2, PRKCB, TGM2, MAP3K5, CSPG4, SETD7, FGF21, TEAD1, PPARGC1A, LGALS9, TP63, ANGPTL6, CSNK2A1, ARF6, DYNC2H1, RCAN2, MCAM, RELB, NOD1, ARRB1, EGR3, ETS1, CAMP, S100A9, ADAM8, MMP26, MMP3, MAPK3, LGMN, RAP1B, SPP1, FGFRL1, FLNA, IL15, F7, OSM, SYNJ2BP, CASP5, LGALS3BP, SRPK1, PPP1R12A, DST, PTPN1, JAK2, RAPGEF3, EPN2, BCL2L11, PSG9, ITGA6, GPR15, STIM1, NIBAN2, TEK, SPHK2, IL19, LAMA4, LTB4R2, DICER1, FOS, DIRAS3, HDAC7, TSHR, HDAC5, TLR4, TSPO, SPHK1, MEF2A, IL12A, CYP2C9, E2F8, ATP6AP2, CCR4, FGFR2, CXCR3, ADAM33, TK1, BMPER, CYBB, CCL2, BMPR1A, NOS3, NPAS4, RAB37, CDK2AP1, ACE, BMP6, TRPS1, SLC2A1, DOCK1, KLHL20, CTNNB1, TGFB2, ADAMTS4, ITGA3, VCAN, MEIS1, ACVR1B, PKD1, KLRK1, CTSV, ATAD2, GLCE, NDP, AMOTL1, CSK, FZD7, ELK3, GAPDH, GHRL, BRAF, USP11, FLT4, ADAM17, SCUBE2, SIX1, PHIP, PDCD10, RUNX2, CD14, RPL29, SCARB1, ANTXR1, PPP2CA, EMILIN2, NFAT5, PARVA, PPARG, AHSA1, KCNK5, FASLG, ZFP36, SMAD1, PLCD3, NCAM1, PDHA1, KCNJ16, RPS6KB1, PTTG1, FUT1, PTP4A3, NF2, MAPK9, AKT1, SCAMP1, MAPK1, TMEM8B, PKM, AKIRIN2, CTTN, XBP1, ANPEP, PROM1, ARNT, OR10J5, TNNI3, GNAI1, FAP, MSN, FAM3A, PLXNA4, IL17A, CCKBR, ATF4, ACVRL1, TGFBR1

Column: DataSheet_2.xlsx-S5-Unnamed_3
Caption: Omnibus (GEO, https://www.ncbi.nlm.nih.gov/geo/) database. The clinical information of the above patients is shown in **Tables S1-S3**  Click here for additional data file
Genes (161): SLC2A1, ITGA10, IL6R, SCUBE3, TRIP13, IL22RA1, PRSS35, TNFSF14, CCN1, PYCARD, TK1, CASP1, SLC48A1, C1S, CLEC10A, HSF1, NLRP2, AURKA, PGK1, IL17B, PBK, DUSP9, RHOA, ATP7B, TSPAN7, PARP1, MR1, ZC3HAV1L, RAD54L, ISCU, VEGFA, MEDAG, PRKCB, NR2F2, IL18, LRRC17, RBM15, RFLNB, LHX9, PLCG2, EDN3, CHAC2, HAS2, TNFSF15, MSH6, TNF, TACR1, S100A2, IL33R, NMI, NFKBIB, NCOA4, GSTK1, GCLM, PYGB, ZNFX1, CD44, XPA, CHPT1, RPL8, MEX3A, JRK, GPT2, PODXL2, FBN2, TNFSF4, SEMA7A, EFNA3, NCOA6, MYBL2, PIK3R2, REC8, MUC1, C1QBP, SLC26A7, MCHR2, TARDBP, NT5DC2, PLCG1, GDF7, ITGB7, NNAT, S100A9, GSDMC, LIPT1, DHX58, PRC1, HMGB1, IFIH1, CXCR3, SERPINE1, ENO1, GPX5, NFYA, BRCA1, PGD, CFP, CPA3, DGKA, NPR3, MYH11, RAF1, P2RX7, HLF, RAC3, TAPBPL, AURKB, CHEK1, GREM2, DNM1, TRIM21, CEP55, JUND, CKS2, FCER1A, CTSG, CBLL1, CDK1, NRXN1, APEX2, ARID1A, PAK3, CD1C, BTC, MYOC, SLC25A28, PXDN, ADORA2B, MAD2L1, PC, IGF1, PLIN2, UBE2T, ACTG1, PSMD10, GBP2, HELLS, CMA1, CNTFR, RARG, DHRS3, PRP4K, P2RY13, APOL2, PPP2R2B, CPT1A, GCSH, GABRA3, EXO1, NOX5, ADM, DDX39B, TTC3, OIP5, ERAP2, SECTM1, CCNH, SERPING1, IL1R1, ILK, GSS

Column: DataSheet_2.xlsx-S8-Table_S8_The_univariate_Cox_regression_analysis_based_on_differentially_expressed_ARGs
Caption: Omnibus (GEO, https://www.ncbi.nlm.nih.gov/geo/) database. The clinical information of the above patients is shown in **Tables S1-S3**  Click here for additional data file
Genes (116): MET, S1PR3, MEST, MAP4K4, SOX4, SLIT2, CPEB4, MYC, EIF4EBP1, KLF8, USP20, LGALS8, TXNIP, CRYAB, CDC42, SPARCL1, PARVA, LAMA4, ATP2B4, FSCN1, ADRB2, TK1, IL6R, HSPB1, CCDC88A, SQSTM1, PTGER3, SMARCA4, RUNX2, MANF, LOX, NOL7, APEX1, LGALS3BP, PXDN, PTK7, GLUL, CYP1B1, BACH1, STAT1, FGFR1, ADAM17, MAGED1, FABP4, ADM, RRM2, SMAD6, PPARGC1A, ASAP1, SLC39A4, GRP, EIF3E, SREBF1, RGMA, TBX1, CD44, MAP3K7, TNFSF10, CALR, UHRF1, SIX1, ELK3, EFNA4, BIRC5, ILF3, CCBE1, ROBO1, ARFGEF1, CDK1, IL1A, HNRNPK, NRAS, CD55, LAMB1, CASP8, LGR5, CTHRC1, MDK, GNAI3, ALDH2, PTPRM, PTK2, PIK3R2, ADAM12, SP100, AGO2, LEPR, RSPO3, ESRRA, NUDCD1, SULF1, TPX2, FMOD, FMNL3, HIPK3, SRPK1, LOXL2, PDLIM7, ETV6, SEMA3G, TLN1, CXCL12, PRKCB, SOD2, TGS1, NR1H3, IGF1, BCAR3, FILIP1L, NFYA, NME1, SLC16A1, SIX4, SOX6, MME, ITGA4

Column: DataSheet_2.xlsx-S9-Table_S9_The_multivariate_Cox_regression_analysis_of_signature_in_STS_cohort
Caption: Omnibus (GEO, https://www.ncbi.nlm.nih.gov/geo/) database. The clinical information of the above patients is shown in **Tables S1-S3**  Click here for additional data file
Genes (5): MAGED1, SULF1, SQSTM1, ADRB2, SRPK1
